Paper: PMC3901708 (part 2 of 2)
Gene lists read by software from the paper's tables and supplementary files (Rummagene). Names were converted to human gene symbols, whatever the organism studied; row order is not kept.

Column: pone.0086822.s014.xlsx-men-Unnamed_59
Genes (2317): EMP1 COL6A3 VSTM2B TBXT SYT3 WHAMM AMER3 FLNC HLF GRP PLPPR5 ACSS3 MICALL2 SMOC1 ZNF442 COL2A1 PEMT APMAP PITX2 KIF1A SACK1A HELT FADS6 FIGLA ATP2B3 SPG21 C11orf87 SEPTIN6 ZNF132 ADAM11 PHC1 SIM2 CDHR1 ALX4 JUN SOX7 SLC22A7 BARX1 MAST2 TNFRSF4 PAX6 FOXL2 PRPF31 PIANP HS3ST5 CTTNBP2 GNAL NID2 GMPPA WDR75 PTF1A SLC17A9 CHP2 PDE1B SHROOM4 H4C8 HSPA1L ARRDC4 ENOX1 LRRC36 BEND6 RAB11FIP5 KIRREL2 C18orf21 FOXE3 CCDC102A MAP1B OPRK1 CFAP90 EPHB3 RFTN1 CBLN2 SSTR1 NEXN EBF1 LMX1B SLC7A10 C12orf42 PRDM16 LFNG GIPC3 RHBG HTRA3 GMPS C2CD4A NFATC1 STON1 DYNLT5 CD83 RAB39A FUT8 SFMBT2 TBX21 KCNA3 GOLGA6L7 SYT15 MUC20 TNFRSF25 FAT4 PTCHD4 ARMCX1 INSYN2A TEKTL1 NALF2 SLC17A7 FADS2 ZNF213 TTLL9 GAREM1 DUOX1 CCR3 SARM1 HES3 TMEFF1 SCN4B TRPV2 SCMH1 SLC25A46 POU2AF3 SMAD3 TOP6BL WDR72 CAPZB SQSTM1 RASGEF1A IQSEC3 CCDC85A CD37 TOX2 GAD1 RARB KNDC1 PNPLA5 SRRM4 ISLR2 TMEM178B GRAMD4 LY6E DNAJB6 FBXL16 VASH1 BMP7 C16orf86 CIART MEIS3 CARD11 OR2T3 SLC18A3 C19orf25 ABCC8 WDR17 CRAMP1 PPP2R5C TLE5 FZD7 ALPL HDIP1 CD81 HOXD4 PLK5 CITED4 SFRP4 AP3M2 CRHBP RAET1L GRK6 CCND2 CPLX1 GLYCTK SLC16A6 KANK4 CACNA2D3 ZNF880 NINL PREX1 POPDC2 SCAND3 MFNG EDARADD ABTB3 TOPBP1 CLDN10 STAC2 SPOCK1 ABCF1 SLCO4C1 SLC35G2 ADORA2A FAT3 CARTPT ZNF716 NR1I2 PAX2 SOX17 ANKMY1 MKI67 GABBR1 SLN MAFB KIF5C IRF2BP1 ANGPT2 KCNK2 CTSF C19orf81 CEP112 SLC32A1 SLITRK2 ALK RCN3 ATXN7L1 HSPA1A IGFBP7 LRCH2 SLC43A2 MT1G INA TRIM59 GREM1 RCSD1 SNX32 GPR176 ZNF677 VGF SCN9A CHST12 SAMD11 TMEM178A KCNK13 DBH SORBS2 AS3MT ARK2C CHRNB4 ARHGEF1 PLXNC1 PLPP4 APBB1 KCNU1 SLC33A2 MAP6 ATP12A CDC25B FILIP1L ARHGAP20 SLC35E2B NHSL3 ZFP92 MAP7D2 KCNJ10 TBCC CELSR3 ITPR3 DNAAF9 NUP155 SNCB NECTIN1 RAB11FIP4 ZNF521 CLIP4 YAP1 HEXIM1 PAPOLA ZNF701 NOVA1 NTNG1 DKK2 DMRT1 TLL1 RAB37 RNF39 RAMP2 CRH IRX3 CNR1 TRIM67 HMX2 CACNA1D NREP EML5 ZBTB16 ADRB3 PCGF3 MOXD1 CD247 RIMS4 ELOVL5 NPPB BARHL1 TTC9B SCHIP1 FOXN4 RIMBP2 LDLRAD2 FGF5 HPCAL1 ADHFE1 FAM163A ABR ADGRL3 ZNF85 ZNF697 TMEM255A CFAP20DC UBR3 ANKRD34B THUMPD1 SHISA2 CPLX2 RCN1 MUC21 HOXD12 NT5C1A PHACTR3 TRIB2 VWA1 PPP2R2C DYRK1B ARHGAP22 TIGD7 TNFSF9 MINAR1 ANO3 ADAMTS9 TMEM115 PTGFRN ARHGAP25 SFRP2 ACHE SORCS2 SVEP1 PNMA8A NWD2 LGI2 LRRC4C AGRN EPB41L3 GAS7 LYNX1 OCA2 TMEM108 BEND4 PELI2 GPR4 TIAM1 PRDM1 ALLC CD40 FBLN1 TBX1 FSTL4 ITM2C GRIN3B USP51 ERO1B P2RX5 IGSF21 SOS1 VXN AFF2 CCDC174 PAK3 TMSB15A TSC22D4 CBX7 OPRD1 DMBX1 ADAM19 NKX2-2 HSPB1 BAALC NCAM1 FGF18 KCNA1 LMAN1L EPHX3 IQANK1 RGL3 SRF UNC13A SFRP1 HAP1 EPO AGBL2 C5orf52 RYR1 KCNMA1 COCH ZNF559 GPC5 LYPLAL1 FLT1 DNAH8 CLXN CCNA1 DUOXA1 APOBEC3G CRYGN NAV1 IGF2 NRP2 ATP2B2 ZNF155 ESR1 CHST11 FAM217B LHX6 WT1 SYNGR1 NRCAM ZNF501 EIF5 DNAH11 PPP1R11 PRDM14 ISOC2 KRT3 NGB SNAP91 HSF4 SYDE1 GUCY1B1 RRAGD RENBP KIAA1217 PIMREG ABCB6 DMRT3 SEPTIN9 CH25H RNF157 TBX5 MOK CACNG7 BEGAIN PRMT2IP KCTD1 PCSK1N RGS11 DMRTA2 HLA-DRB1 FOXB1 ZNF92 FRG1 MGAT3 CEP170B ANOS1 UST TMEM59L PRDM8 BSN GP5 PRKD1 CR1 PITRM1 HHLA1 FOXA2 NTSR2 CXCR4 PHOSPHO1 RNF220 ZNF846 PPP2R2B TRPS1 GDF6 GGA3 DOK5 SHANK3 MARCHF4 NPTX1 VENTX DEF8 PAQR9 ADO COL4A2 GNAS OR2A5 OLFM2 RP1L1 SPATA32 COL7A1 GABRG3 RBM22 THAP4 MECOM EBF4 IRF4 PRR18 CLDN5 CYP4F22 MNX1 UBE2I PPIF BATF3 EGLN2 SLC6A20 ZNF583 ANO6 MAFA FOXF2 SLC43A3 TRPC3 PDE4A KLC2 TMEM26 VPS13C ATRNL1 PCDHGC5 CRABP1 CFAP91 ZFP30 IRGC TSPAN2 JAK3 DRD1 VAX2 SECTM1 FOXJ2 PACSIN3 TCL1A EXO5 NELL1 ANO7 LPP S1PR4 FSCN1 LATS2 NRROS VIPR2 PPFIA2 KCNMB3 C17orf107 PRSS12 TTBK1 BASP1 ABCD3 DPY19L2 KHDC1 TAFA5 PLXNA4 VCAN PCSK2 EGR2 ZNF429 TSHZ3 SAMD4A CCDC13 CACNA2D1 DNAJC12 CBX6 PDE6B RGS7BP ADGRA1 NDN CBFA2T3 SHISA9 EOMES NUDT10 DKK3 FLT4 GATAD2A FZD8 RAB33A ZNF415 SPOCK2 FXYD6-FXYD2 PDE1C RIC3 ANKRD63 BEX2 GLRA3 PDZD2 LIFR BEX1 FAM181B NEU4 E2F6 NTN1 SERPINA9 REM1 PTGFR FLT3 TXNDC5 KCNH5 NOTCH1 MMP9 PSMD14 PGGHG ZNF492 C8B TZMP1 CD7 PRSS16 FBLL1 SYN1 PLA2G7 SYT6 CA7 RUMY2 POU4F1 ANKRD44 ASIC4 ZCCHC2 ZSCAN23 SETD4 SDF2 CPNE5 BAG4 DEF6 EN1 CYP46A1 TMEM100 TCERG1L RIMKLB TRIM28 ANP32A CBLN4 DACT1 GALNT9 CASKIN1 SV2B PPP1R42 LUZP1 C9orf50 DPYSL5 FMNL1 NKX2-3 DNAJB13 SIX2 SNCA FLRT2 DCLK3 SLC13A5 SEC61G ACTB TUBB2B COL18A1 TMEM200C LHX9 JAKMIP1 GPR146 MCL1 TCF24 ZNF662 KCND3 NPW HMGA1 UCK1 AIMP1 PKD1L1 GOLGA8B MFHAS1 CCNP SOX5 KAZN ITGB2 ZNF365 SNED1 LRRC34 TAL1 IGDCC4 HS3ST3A1 FRMD1 HOXA2 SOX8 ZNF329 CNTFR MYO1G THBS2 SYNGAP1 EFS WNT2 RAPGEF1 HAND2 DCAF7 EDN2 FOXC1 ASCL2 VWCE TNFRSF10C TRABD BIN2 RNF175 TMEM278 INSM1 CAV2 TM6SF1 ASAH2B KCNE1 GDNF ACTRT2 RTBDN SNAI2 INSYN1 TUBB4A CLGN RORB TRIM15 TRIM41 CTTN UPK3B SLC26A5 PIP5K1C ADCY8 DHH CCK SHISAL2B HERC5 PRIMA1 RADIL PTPRM OGDHL COL4A1 SLC16A11 B3GNT4 CCDC160 RBM20 ITGA11 TNFAIP2 STMN3 IL16 NUMB B3GNT9 ZNF486 GALNT10 FGFR3 UBC LRRC74B DRD4 MMP24 MGA JAM2 CYP24A1 GADD45B ACP4 UBD FGD1 TMEM169 IKZF1 TYMP FAT1 TET2 FXYD4 TLCD3B ALOX12B RB1 ZZEF1 CCDC92 QKI GLT1D1 RABAC1 CSGALNACT1 KCNC1 ZNF518B MAP4K1 OXCT2 PRTG LMF1 GPM6A PPIE CD34 ZNF629 HPCA PWWP2B TMEM121B ITGB4 CPEB1 ZSWIM2 SSH3 NSDHL AVP RAB31 MEIOC CYP2E1 CNTNAP2 SV2A DLX1 CALCOCO1 NKX2-8 MYH10 LKAAEAR1 TDRP EID2B TEX101 TGFBR3L EED CHL1 BCL2L14 KCNK18 SLC6A3 TUBA3E TTYH1 GPR156 COL1A1 SMIM43 CHD5 DYNC2H1 ZNF93 RBM19 IL32 CLDN4 IGFBP1 ROBO3 KMT2C NRG1 NCOR2 NDRG4 PLIN5 ZNF32 TEX29 TCAF1 KCNQ2 CACNA1I PIF1 FZD10 INSRR OSBPL7 ACOT1 DST SLC52A3 ADAMTS16 GABRA4 COL14A1 DNM3 CYP2A6 MICOS13 SLC6A1 B3GAT1 TLX2 SGK2 NPB RASA3 KIF17 KCNS3 SKA3 RFX7 ZFP36L2 NKX2-6 MAPK15 ZNF311 PTRH2 ARF5 CRTAC1 CDKN2AIP PROK2 PDGFRA CHRNA3 PNOC POM121L2 COL6A2 RPL19 EVC HLA-G CUX2 NR5A2 CDK5R1 LRRC7 PDZD7 PODXL WNT7B MN1 UIMC1 NEURL1 DGKZ ZNF177 GADL1 ZNF550 VPS26C NRG2 FOXD2 MCF2L2 NDNF FERD3L FERMT3 ENDOD1 RIPPLY3 MROH6 CDK14 RASSF1 C7orf57 BTNL9 SOCS3 HLA-F KCTD12 LRRC4B OSR1 ZNF514 CALHM2 CRCT1 WNT5A EFCC1 HTR7 GRID1 LY75-CD302 DMTN CRHR1 MYOM2 OLIG2 KDR COL4A4 RASD1 RASGRF2 MYO3A RETREG1 GRIN1 OAT DLX3 SLC1A2 SKAP1 ATAD2 NELL2 MYBPC2 ERC2 USP2 PNMA2 ZNF778 BCAN PHF11 GPRASP2 PAQR4 AKR1C2 SGCE UNC5CL MMP23B ESR2 ENPP6 SOD3 FAM47C ITPR2 UNKL ECEL1 PPY WRAP73 COL25A1 CHRD FOXC2 ANKRD6 RASL11B PEAK3 ZSWIM4 PCDH19 HSD17B3 SHC2 SLC2A14 TERT SLC34A2 NFE2L1 PPIAL4G EPHA10 BCL2 GALNT16 LINGO3 TNFRSF8 CAVIN3 SLIT3 SLC8A3 PRRX2 GFI1 ATP6V1E2 LMNTD2 BIN1 LRRC24 ISYNA1 RESP18 CXCL12 SPATA19 CCDC63 ATP2B4 PIK3CD C16orf78 CNTN2 TICAM2 LHX8 ACTR3B NPFFR1 UNC80 OSBPL3 WAS ZFP3 RAPGEF4 PTH1R NLRP6 HLA-DQB2 ARHGEF7 NPY5R PTPN5 CCDC3 PEX10 NCAN PTGER4 MAF BRF1 TWIST1 CPXM2 CBR1 ADAMTS2 KCND2 PLPP2 B3GNT7 FHIT CCDC170 PLEKHO1 HIVEP3 SLC15A4 NOTUM LRRK2 ELP6 DTX1 PHF21B DPF1 ERICH6B PHLDB3 KCNH4 OXT GPR149 ZIC2 LONRF2 GABBR2 EGR4 MUC2 DHRS4 DYDC1 SCARF2 PCP4L1 ABCA1 ERRFI1 TSPEAR LAYN TRIM31 ADAM32 COMMD8 FAM89A CACNA1E HBQ1 JPH4 GFRA2 MAPK9 AMELX ANKLE1 ODAD2 CALN1 SH2D5 PIK3R5 TSPAN9 PRKACG GNG4 ERICH3 EDAR NIBAN1 UNC5C HEXD LRRC8B DLGAP3 VWDE DOK6 ZNF12 STK32A ZNF530 VASH2 KCNQ4 SLC35D3 KCNIP3 SLC8A1 VGLL3 VGLL2 KCNG1 HOPX LIN28B NKX3-2 SHISA3 FAM184A PRMT6 GATA4 SRSF12 SPAG6 SULT4A1 ACTG1 ULBP3 TTC22 PCDH1 TBC1D30 RPRML POU3F2 FGG ADRB2 TNK1 ISM1 SALL4 TCF4 KRT82 MEX3B LRRFIP1 HLA-C ECHDC2 MME DOCK2 FAM111B CLSTN2 CPM CYS1 CFDP1 ADCY4 IL13 ZDHHC22 CYP26A1 CCL21 EXOSC6 TRAM1L1 FOXD3 SNAP25 OPN4 DYRK1A FOS ITGB1BP1 SH2D4A CRLF1 NDUFB3 DNASE2 ADAMTS14 MSRB3 COL11A2 SHMT2 RFX8 ECRG4 OR52M1 ROBO2 ADGRL2 TESK2 RSPO4 MX1 ABHD8 HOXA10 IFFO1 ZNF536 NTNG2 CNNM1 HEY2 ZNF512B RPGRIP1 OR8A1 DAB2IP ZFP1 TIAM2 P2RY14 SERTM1 NHLH2 BAIAP2 PLG ALCAM SLFN12L COMP GSE1 SCGB3A1 AGR3 SERHL2 TFPI2 WNT10A NLGN1 GAREM2 NCS1 RPS6KA2 ITPKA ANKRD34C REL EYA2 RET CYP7B1 PDX1 OR4D1 CSMD2 NKX2-1 PPP1R1B PLXDC1 FOXI2 NOS1 TMEM132E DSCAML1 ALPP EGR3 CCND1 ADAMTS18 TOMM20L PROKR1 ZXDC VAV3 SHF SOCS1 MAP7D3 CPZ KRT7 ADAMTS8 MAP9 FAM43B GAD2 VWC2 RSPO1 BMP3 ITIH5 STX16 ABRA IGSF6 NR2E1 GATA3 PLAGL1 ZBTB7C SLC35F3 GPM6B NAXD CHP1 SLC30A3 UMOD MOS HBA1 ZNF419 TMEM163 RNF17 APLP1 SFN PPM1A OR10K1 PPP3CC LRP2 ARHGAP33 PLTP ZNF736 SCN1B RASIP1 TMEM235 ZNF568 SCUBE2 SIAH3 NINJ2 TMSB4Y ARF1 FRMD4B EMB CAMKV SHQ1 DPYSL3 CCM2L STC2 IGFBP5 TBC1D14 MYL7 ASS1 HOXA9 ZNF469 EBF2 TRIM8 SEPTIN8 MAL PSMB8 SLC44A4 PIGZ WNT2B PRR5 MSX1 RASSF2 TBX4 CDH22 BHLHE23 DMRTB1 SPN VAX1 RTL8A POPDC1 STOX2 RUNX1 LDLRAD4 DLX5 COL9A2 LRRC71 CHRFAM7A CYP2F1 DNMT3A MYT1L SHISA6 TFAP2E FNBP1 SUSD4 NIM1K FNDC10 EMX2 HS3ST6 PPP1R3C EFNB3 RNF6 FBLN2 UBALD2 KRABD3 PLXND1 ADAM33 TMPRSS9 DAB1 TRIM11 DMRT2 CD8A STMND1 MT3 RBM38 TOGARAM1 AFAP1L1 ZNF461 FBRSL1 FKBP1B RAP1GAP2 TP73 B4GALNT1 CNIH3 RIPOR2 SLC12A5 QTMAN DDN LORICRIN NPHP4 BMP6 SNX22 TEX22 PLCB1 AKR7L FGD5 TPPP3 HEPN1 C12orf56 KCNQ5 TSPAN11 ROPN1B ASIC3 COL6A6 SDHAF1 DEFB134 MGAT5B RTRAF CDIP1 BOLA3 DUSP9 WDR27 FGFR1 C1QL2 PCOLCE2 REM2 RBFOX1 DYDC2 PPP6R1 NR3C1 CRB2 TRIT1 PAX7 PRKCB FBXL7 ATP8B2 APOBEC1 SLC1A6 FARS2 CADM2 ARHGEF4 PCSK6 EIF4A2 PARVB CBX2 EVL DEFB104A PHOX2B RALYL GALNT11 MEDAG SLC18A2 TRIM46 SLC24A3 HS3ST4 ACSL6 GSC HS6ST1 GREB1 THRB TAGLN3 NPIPA1 ZNF470 WNK4 SPSB4 ANKRD18A BTBD17 VSX1 UNC5A IFNL2 PTDSS2 SMO TCP11 GUCY1A1 STARD8 LAMP3 GLI3 PLEKHA3 ARRDC2 ZDHHC19 LIF RMDN1 TMEM229A POLR1A PNCK PTPRU GPRIN3 SYNJ2 SLC26A1 TNIP2 FAM43A STAC PTPRD UTF1 BCAT1 THSD1 CFAP161 RUNX3 THEMIS NR2F2 LHX3 BUD13 BOC ACSF2 CNKSR2 TNFRSF19 LAMB1 FAM78B NCR2 MUC5B GBGT1 ELFN1 DUSP8 CLEC14A POLR2J PDE8B SYNDIG1 TBX20 PROC OLIG1 ATP1B2 FNDC1 ADGRB2 FAIM2 ZNF773 NMNAT2 RAPGEFL1 ARHGAP6 H2AJ ZNF385A PRKAA2 LINGO1 PCDH8 WNT9B ZNF777 ZFAND2A GLIPR1L1 SLITRK5 SLC44A2 TCEAL2 LOXL2 WWC2 SLFN11 GALR3 CREB5 RFPL2 MAML2 GRAMD2B FGR GPR83 NGEF AHSP DDX25 ENTREP1 CELSR1 HIP1 PCYT1B GABRP CCDC178 GJA4 PAX8 C17orf67 KLHL34 ASCL1 DRD5 TNNT1 KLHL38 SP5 TRAPPC11 CILP2 NHLRC1 NMS AGBL4 PGS1 CYBC1 ZNF582 NECAB2 ADD2 PSD GIMAP8 COL5A3 SMTN NBPF3 NUAK1 GCNA GALNT2 ARHGEF25 VSX2 L3MBTL4 MPV17L TBX2 CR1L CELF4 EEF2KMT AKR1B1 MAP7D1 APC2 TMEM25 SLC22A17 SYT2 ZNF44 MAN2B1 INHBB ZNF529 CA10 SLC37A1 MAGT1 METTL24 WDR86 NLRP9 ERBB4 RRP15 CLEC4C BRSK2 JHY CPNE8 MYCBPAP EN2 FERMT2 GLDC CAND2 HOMER2 EPHA6 LANCL3 PRSS8 SPDYA CACNA1A SDK1 ADGRB1 CHFR LY86 ANKRD33 NSG1 PTGS1 TMEM130 SLFN12 LPL SUN1 CACNA1H BMP2 TRIM35 ST6GAL1 WNT5B ST8SIA4 KCNIP1 PTPRT TBC1D10C ZFYVE1 PRPS1 TRANK1 HPS1 GOLGA8A MAP10 NHSL2 CCS RPRM NPAS3 SYNGR3 LTBP4 TCF21 RAMP3 NPHS2 NGFR MED12L HOXC13 MOG PABPC1L2A PKNOX2 FOXL2NB CKM MKX ANTXR1 ELOVL2 WRN PFKFB3 PDLIM4 ADM2 DENND6B ECE2 MYEF2 HECW2 HBM RASGRP2 ZNF256 ALOXE3 NAT16 DZIP1 XKR6 CALCB CDK5R2 SOX18 KCNA10 FEZF1 HIC1 MCIDAS NTSR1 PTP4A3 MCC EIF4EBP3 SIPA1L2 RGS14 HES2 ZDBF2 SOST ROR2 DPYSL4 NKAIN4 CPXM1 FBXO39 MYO16 EXD3 MYH11 KIAA1755 THBD HOXA3 RIMS1 RNF150 YAF2 PKIA DEUP1 WDR36 TNFRSF18 AMZ1 KCTD8 SORCS1 C2orf69 FOXD1 PAK5 TOP3B RGMB ARPP21 SPACA7 MTARC1 YPEL1 NKAIN2 TBCD TRIM17 ETNK2 ZNF596 CEND1 NUP210 ZNF862 PRKAG2 TLX1 ALOX15B SH3GL3 GAS1 B3GALT4 AMPH SPARC LMO1 ABHD15 FOXN3 ZSCAN18 CA4 IL12A ADCYAP1 PRR16 GPRASP3 CCDC61 MAFK ST8SIA2 FGFRL1 GFPT2 GRIN2A COL23A1 IGF1R ARHGAP40 BEST4 GFRA3 SYN3 EVC2 TMEM171 ARHGAP4 ENPP7 GABRA5 SCN5A FSCN2 ZSCAN20 PIK3R2 HEY1 SAMD14 FGF19 LMO2 PAQR6 TRIM71 PRKAR1B NRTN FNDC4 MLPH PDZD4 MROH5 PRRT3 COLGALT2 CDO1 ALKAL1 FAM162B DYNC1I1 CRISP2 RUNDC3A MYEOV SPATS1 LRRC3B TNFRSF13C MTERF1 MDGA1 PACSIN1 MYLK ALKAL2 SIGIRR KCTD15 RUNX2 NKX6-2 FOXH1 PRICKLE1 IRF8 SHISA7 KCNF1 DLX4 CAT SORBS3 GPR108 PCDHAC1 EIF4E3 AFM POU2F1 ALPG ZNF800 UBE2L6 LRFN3 ZNF433 FBLIM1 AJAP1 ATP2A3 KCNK9 NUDT14 SMAD6 SIX3 NPTXR OTX1 ADAM8 TRPM2 TRIM65 ZNF345 DCHS2 APC HS6ST2 CFAP251 IGFBPL1 TENM4 ZNF257 CHODL TDRD10 ZFP57 ZFPM2 CYP2B6 EYA4 OSM RBMX2 SIGLEC10 ZNF232 MATK FEV SOX11 ZAR1 OTOP1 THSD4 L1TD1 PPP1R14A OBI1 SFRP5 NRGN KCNIP2 GABRA2 FGFR2 CMTM2 MICU3 PRMT8 NFIX MEGF10 IL17REL PXDN CACNB4 PGRMC2 TM6SF2 AP3B2 MIXL1 DAD1 CRMP1 LRRN1 RGS20 SULT1A1 LBH HDGFL3 PHF19 ZNF385B MARVELD3 AMOTL1 SLC7A4 SSC5D WBP1L MRI1 TACC2 ZNF570 AUTS2 PCDHGB6 C8orf34 AAR2 RPL39L PSD4 POMC IGDCC3 KIF21B RMI2 TRPV4 DUSP26 TBX18 GRM4 SPINK1 DIRAS1 SEZ6 DCTN6 THAP11 VANGL2 ZNF671 ZNF829 SYNDIG1L STX1B LRRC4 ST3GAL1 IGLL1 TAFA4 RASA4B AKT3 AGAP1 MMP2 ADCY5 SRSF9 MNMIP1 LRRC20 CYP26B1 SLC9A3 ARHGAP45 PNMA3 GSDME EGFL7 HCK SHISAL2A LSMEM2 BEX4 ZNF420 STEAP1B ZDHHC14 WIPF1 NAGS ELOVL4 IL12RB2 CYP2A13 HOXC10 PUM3 PIEZO2 ONECUT2 SHD C1QTNF12 SLC14A1 SOX4 PLPPR3 DNAH9 RERG GBX1 CYGB HOXD1 FAM81A FFAR4 LDHC SLC44A5 SLC4A11 CYLD MPPED2 EFCAB6 SGMS1 CABYR ODF4 MYOD1 TYRO3 CYP2U1 VPS39 ZNF217 CFAP100 GSG1L CMTM1 CYP26C1 SPEG NTRK3 HLA-B HIF3A BBC3 SLC47A1 MAP1LC3A MAB21L4 CENPV ZNF569 RGMA FLI1 PDCD2 C1QL1 VSTM2L PANK4 NBEA GLYATL2 SAMD5 MCAM STK32B SIM1 PNMA8B ZHX2 LSM5 TMC6 LHX2 CD109 CLIC6 KCNH3 RPH3A OR1F1 LMX1A HLA-DRB5 LYL1 FBN3 CD151 MADCAM1 SNTG2 KRTAP5-11 KCNK7 ULBP1 DHX37 DLL3 NAT14 GRIK3 CFAP46 KLHL30 TRH FGF4 SORCS3 FCHSD1 DPF2 OSBPL9 AKR1E2 MMP17 TMEM243 ACP5 PRRX1 BRD2 MARK1 PEBP4 HSPA12B ZNF75A ST6GAL2 CMTM3 SLC19A1 CHCT1 LRAT PODN GGT7 SYNE1 MAGED2 GRAMD2A C6orf118 LY6H CFAP74 LPIN1 NTM FMN2 CHGB FOXP4 ADRA2C ABCA4 TSPYL5 OR10AD1 EFEMP1 NPY SOX1 CAMK2B ASIC2 LRRC61 SEMA7A DBX1 KCNIP4 TAS1R2 CDK17 PRDM6 ITPKB GLP1R TUNAR SYT14 CCKBR RASGRF1 MEIS1 MAPK4 PLD5 CYP11A1 VRK1 CGB7 VILL LTBP2 COL26A1 CBS CABP7 RGS7 CNRIP1 BHLHE22 PKHD1 GATA6 PEX5 RNF182 GHR SLC6A2 GPR45 GPRIN1 FBN1 MMP27 KLF16 NR3C2 GPATCH2L CIMAP1C IGF2BP1 HOXC5 POMT1 WASF3 SMIM10L2A ZNF57 PPP1R18 COL15A1 GJB6 MEIS2 SLC6A17 PRPF18 NID1 KCNAB2 CYP27A1 FAM168B TANGO6 PSORS1C1 SLC16A12 CYP2A7 FRZB GLB1L3 DTX3 BAIAP2L2 CUL3 SEMA6B ANKLE2 TSPAN4 GATA5 WNT3A SOX2 NPTX2 KIF26A ACTN2 MFAP2 RBP1 PTPRN2 BMAL1 PSMG4 CRYBA2 CHST7 HMGA2 LAMA1 ADRA1A SLIT1 NKX2-5 HPCAL4 MYH14 CAMK2N2 AK5 GNA12 GLUD2 CALY PRDM7 ETV2 ZKSCAN7 ANK1 KL ARTN SIRPA JPH3 RHBDF2 COL4A3 PON3 SPRN SLC39A13 CERS4 PCDHB13 ASTN1 PTPRS TUSC3 CASR SCTR MFSD2B CTSA MRPL13 EMILIN3 CTNND2 DLL1 TMIE FGF13 NGF CHRM4 PRDM13 CDH2 PDGFD ALDH1A3 SLC38A10 ESRP2 TMEM200B GSTM1 PXYLP1 JCAD ETNPPL KCNB2 PTPRO IL17RD VAV1 STK33 PSD2 CAVIN1 TAMALIN DNAH10 ZNF750 SSMEM1 VWF IRX4 GPRASP1 ELMOD1 S1PR1 TMEM121 LTB CRACR2B FOXB2 METTL15 FOXE1 BNC1 MAD2L2 CFAP144 TINAGL1 RBPMS2 MYRIP CHST8 NCOA1 TAFA2 KCNJ4 TRIM27 DUS4L DLX2 CHGA FBN2 MS4A3 SERP2 ACTA1 KCNG2 ADCYAP1R1 FOXD4 GDAP1L1 NEUROG1 NEXMIF SYNM CHST15 SHE CLN8 DIPK1C TFAP2A POU4F2 SSTR5 RGS17 CFD TMEM176B COL12A1 VIM TMOD2 CALHM6 ARX FBXO27 TSPAN17 HLA-E TCF7L1 SALL1 RBM24 ELAVL3 DCHS1 IRS2 MDFI STK3 ZNF853 BCL11B HOXC9 ARMCX4 C1orf216 PCDHGC3 PLCG2 GLIS1 SLIT2 GAA TFCP2 VAMP3 ZEB1 MSRA CREB3L1 LAT EGFLAM EMX1 ADGRG2 USP44 SDHA MRGPRF ITPRIPL1 KRT77 GPBP1 TCEA3 HOXB6 ZC3H12B ZFP64 CDH23 EBF3 NDFIP1 OLR1 SYT9 OXTR NRIP3 NPR1 TBC1D9 PDE4B CORO6 UCHL1 CERS2 PPP1R16B DEFB109B SLC30A2 EML1 TLE4 SPECC1 ASPNAT PRDM12 HRH3 MPPE1 INSM2 PHOX2A DACT2 PKP1 ZNF682 C16orf54 NCLN RTL8B LRTM2 PITX3 OGFR RAX ANO8 MPPED1 ZNF681 IFITM10 PLCD1 KCNK4 AEBP1 KCNJ12 COL5A1 HTR4 RNF180 BACH2 TBCA SMOC2 RELN ARHGEF10 SLC35F1 GLRB AACS LY6G5C IRX2 FHL1 OBSL1 LIAT1 ZFP37 APBB2 BMERB1 OR10R2 IQSEC2 HFM1 TLX3 ACAN PDPN LGR6 GALNTL5 GYPC GREB1L WNK2 OPRL1 NAV2 GASK1A PTPRZ1 IGSF22 GPR12 RGPD3 TUB BRME1

Column: pone.0086822.s012.xlsx-Diff_meth_probes_MeDIP-Unnamed_10
Caption: to 430 distinct gene promoters differentially methylated between aggression groups (P<0.05 and FDR <0.05, **Spreadsheet S1**)  Full table of probes differentially methylated between women CPA and women NPA by MeDIP-microarray. (XLSX)  Click here for additional data file
Genes (404): S100A7A PRDM1 CCL1 CLEC2D ADTRP KRT5 C2CD4B LILRB1 CHCHD2 PDC SP140 EYA1 PCDHB8 ATP11C LYG2 NDUFS2 THBS3 GNG4 MAK HTRA4 SBNO1 METTL17 SLPI C11orf42 DEFB113 P2RY12 ODR4 JAML DEFB116 DHRS9 DMP1 GPC6 TNIP3 SPINK6 PI4KB C8A STMN2 OR52E2 ATP2B2 ANKRD26 UCK2 ERMN DEFA3 CPB2 OR8B8 WDPCP MIA2 HAL KNL1 SLC39A2 TYK2 B3GALT2 OTOGL GLYAT RABL3 SRGAP3 PLEKHG4 PLCL2 UTP14A POU2AF1 RNASE2 IL33R RPA2 PCDH8 LRRFIP2 PIP4P2 PMP22 CD37 CDX4 LRRN3 IER5 DNAH1 LUM RHOH TM4SF1 CTSG TTC36 CD93 TGM5 MS4A3 TBC1D21 ARRDC3 PAFAH1B3 SLN SEMA3E ABO P2RY14 DGAT2L6 MUCL1 OR4S2 OR2A2 NPY1R DEFB125 MMP10 FBXW7 AGTR1 TACR3 OTUB2 PF4 SCN11A CYP27B1 OR52H1 HTATSF1 EDDM3A FASLG SUCO GSDMC GHR ZNF285 PRKACB AKAP7 C9orf72 GBA1 FCRL3 SLC12A1 MTTP RNASE7 MBL2 MSL2 SIGLEC12 CARD18 ASPH FGF20 PSKH2 OR4X2 SCN10A MARCO DLG2 TBX19 TEDDM1 SLC4A4 ASPG S100A9 KRT28 TMPRSS5 FYB1 APCS ANKRD22 OR51G1 LY9 TPM3 P2RX7 IL18 NRXN1 DACT3 RPS19 ABCB11 IL5RA MLIP CCR1 GPR148 RUNX2 C1orf105 ZNF214 TBC1D5 SLC25A3 TREM1 GSTP1 ESM1 RGS21 SFTPC MGP IGSF22 TMEM225 FAS OR8B4 ETV1 EHF LMO2 CFH TMEM71 TM4SF4 OR4C13 NAA35 PPP1R1C PPARG EVX2 ZMAT1 PDLIM3 ACSS2 NDC80 CCL20 ACSM1 GALNT1 OR4B1 GPR21 CEACAM21 GPRC6A DCC ACSL5 BTK CD3G IFT70A MUC7 VANGL1 CRHBP FRMPD2 ZBTB18 BMX PCDHB2 LMOD1 PHLDB1 EIF2A SLC17A6 MTX1 EFCAB11 SIRPD CSN3 ACACA SLCO1B1 DNAJC18 ECM1 FERD3L LTBP1 PPP1R42 NEK7 TAS2R42 FGF7 PCBD2 CFAP61 ACAA2 SCP2D1 MAGEA12 RNASE3 DMBT1 CD3D NXPE1 TIGD2 MRPL15 OPRM1 FPR2 CPNE4 CD226 ARPP21 UBQLNL SH3BGRL3 ANKRD50 CD200R1 NR3C1 RARA TBX5 CARS2 CD34 C4orf17 CLEC3B F11 NOX1 GOLGB1 FLAD1 DCHS2 C10orf120 IL1RN GRIK2 C16orf78 FCAMR JAKMIP2 IGFN1 UBN1 TREML2 MPP4 EPDR1 SLITRK6 UBASH3A FGR TAGAP FXYD2 SLC34A1 PIP CCL23 BORCS6 GNAS CCL3 VSIG4 ISL2 MEOX2 FBXO8 SERPINA7 PLEK PCSK1 LCE2D PLEC S100A8 CHAMP1 ENKUR DPPA4 TGIF1 CHIA FRMD6 FGA LHFPL7 CAPS2 C5 GPR84 OLFML3 PDLIM1 GH1 PMCH SPMIP8 OR51A2 CD244 BMF OOSP2 TNFAIP6 ARL14EP LRRC59 CD180 ATP8B4 IL21R FMOD HDGF FCER1G SP110 TIMD4 TRDN NLRP14 BEST3 RETREG1 RAMP3 IL38 DYNAP PIM2 DEGS1 FGFBP1 RNASE12 ACTBL2 ATN1 TXK CCT8 TSKS ATP6V1E2 AKAP19 IFNA8 DEFA4 BTNL9 LILRA1 CYP2A13 PBXIP1 IFNA14 IFTAP SNCA TECTB ADH6 CAST LCE2B CHN2 KCNE1 CXCR1 TAL1 USP44 TIGD6 S100A7 NPFFR1 TMPRSS11D PCARE TSFM PHOX2B GARIN1A ERG SEPTIN4 HOXD12 DUSP21 RASA4 SLC24A5 ZNF366 KLF6 CAB39L APOL3 TRIM21 MUS81 PCDHGA6 SLC30A8 USB1 CHCHD5 PDZK1IP1 FAM13A OR52I1 DOK4 GLIPR1L1 RNASE11 C5AR1 FCAR LACC1 GALNT5 PITPNM2 SCD5 DSG1 IGSF6 DEFB114 KRT20 FCRLA PCDH10 LYVE1 PRSS33 CCDC186 EPPIN DSE PDE8A DTNA ANG TPD52 CA10 TPH2 SIRPA OR4M1

Column: pone.0086822.s009.docx-0-Upstream_Regulator
Caption: upstream regulators such as TNF and IL-1β involved in inflammatory response (Table 4 and **Table S7**)  Upstream regulators showing a significant overlap with genes whose methylation is associated with aggression in both sexes from IPA analysis (women n = 430 genes and men n = 448 genes).(DOCX)  Click here for additional data file
Genes (21): ESR2 SPI1 FOS ADAMTS12 SOCS7 SLC27A4 RETSAT PPP3CA IL1B IL4 TNF HOXA9 ICAM3 BMPER ORM1 BCO1 IL1A TRDN OSM DNAJC14 SMURF2

Column: pone.0086822.s006.docx-0-Upstream_Regulator
Caption: were identified to target a significant number of genes associated with aggression in women (**Table S4**)  Upstream regulators showing a significant overlap with genes whose methylation is associated with aggression from IPA analysis (n = 430 genes). Upstream regulators differentially methylated between chronic and normal aggression are shown in bold. Significance threshold were P = 0.05.(DOCX)  Click here for additional data file
Genes (219): FOXP3 CCL5 ADAMTS12 CCNB1 TLR3 CEBPA SCAP FOS BCL6 LIPE PML NR0B2 DLX3 WNT10B ORM1 PTPRG LPIN1 CEBPD SMO HOXA2 PTPRC TMSB4X APOE CAMP TAF4 PTPRE ZBTB16 BCO1 KDR OSTF1 LTA DNAJC14 CD70 IL10 PPARA TGFB1 PLA2G6 IL5 NFATC1 PSMA1 MST1 IL9 CD3E GTF2B TFCP2 CASP1 SFTPA1 PKD1 ZNF184 FAS CYP7A1 DLX5 TSC22D3 RDH11 CFTR HOXA9 MMP2 TLR2 STAT5A EREG IL17RA ACLY RPN2 POU4F1 OSM KLHL17 HLA-G PLAGL1 LGALS8 CYP27B1 SRSF9 CRH SPI1 PHLDA1 SLC25A10 NR1I2 CD40LG TLR8 SHOX2 BMPER TNFAIP3 IL15 ATG7 SOCS7 CD40 ACOX1 IRF5 TNNI3 EPO MTA3 MT1E TNF MRTFB IL3 RNASE1 TRD ELK1 HNF1A TNFRSF8 PCSK2 ONECUT1 REST STRA6 FOXA1 MMP7 JAG2 IL13 GCDH ERBB4 HOXA7 C5 FASLG IL7 TBXT CLEC11A IL18 TEK RUNX1 SFTPB NFKBIA CHRND MED13 PLK3 RNASE2 BTG1 RAC2 ADIPOQ PAGR1 CEBPB FCGR2A ELF1 ERBB2 TNFSF12 PTH KAT6A MYD88 STAT6 CCL4 RGS2 NFIA NR1H3 BRD1 FNDC3B TGM2 MTTP CASQ2 CD5 TRDN GATA2 LPA PLA2G10 TNFRSF1B NOD2 INSIG1 TREM1 ETV7 ACKR3 CCL3 S100A6 IL6 PLAU IL24 HGF TET2 TLX3 MDFI ICAM3 IFNG NOXA1 POU1F1 IL1A PPP3CA RUNX1T1 IL1B CSF1 MTX2 NKX2-5 KITLG GATA1 CCR5 PMP22 KLF2 CTNNB1 FGF23 SAMM50 FBXW7 CXCL8 DUSP14 NOXO1 ISL1 GATA3 SMURF2 APOB SOCS2 FMOD PNPLA2 EGR2 IL2 ESR2 NR1H4 SLC27A4 SREBF2 VDR KL DUSP5 RGS10 MRTFA COL4A2 CSF2 TAF1 GAPDH ROCK2 STAT3 RETSAT TLR4 MMP3 ACACB IL4 TLR9
